Paper: PMC10140851
Source: Rummagene, which extracts columns of genes from supplementary tables. Genes are given as human symbols even where the study used another organism, and not in the table's order.

Column: molecules-28-03614.nxml--Code
Caption: of hydrogen bond donor and hydrogen bond acceptor with a certain amount of water (**Table 2**)  Composition of NADES [23,24]ND1ND2ND3ND4ND5ND6ND7
Genes (6): MT-ND2, MT-ND1, MT-ND4, MT-ND5, MT-ND3, MT-ND6
